Paper: PMC9606494
Source: Rummagene, which extracts columns of genes from supplementary tables. Genes are given as human symbols even where the study used another organism, and not in the table's order.

Column: archdischild-2022-324186.nxml--Child
Caption: affecting different organs. All families lived in England in a range of family structures (**table 1**)  Interview participantsC1C2C3C4C5C6C7C8C9C10C11
Genes (8): C5, C7, C4A, C2, C3, C6, C9, C12orf57
